Paper: PMC13634475
Source: Rummagene, which extracts columns of genes from supplementary tables. Genes are given as human symbols even where the study used another organism, and not in the table's order.

Column: v1.xml--Gene_Name
Genes (11): ITGB2 IL12B TNF ACTB IFNG CSF1 IL1B OSCAR ITGB3 DCSTAMP ITGB1
